Paper: PMC12441128 (part 2 of 3)
Gene lists read by software from the paper's tables and supplementary files (Rummagene). Names were converted to human gene symbols, whatever the organism studied; row order is not kept.

Column: 42003_2025_8799_MOESM4_ESM.xlsx-Fig_3-Unnamed_33
Genes (682): IL1R1 TACSTD2 CSF2RB FGFR2 IL18 CELSR1 NKG7 BGN IL17B WIF1 ADGRG1 CD47 MRC1 CFD HSPA1A IGFBP3 NOTCH1 BRCA1 PPARA MXRA8 TOP2A COL5A1 IFNAR2 HSP90B1 MTOR CCR1 IL17A VIM CD80 SAA2 CD55 DMBT1 RNF43 VEGFD HSD17B2 PRF1 MMP7 ICAM2 LAIR1 RIGI OAS2 DST DHRS2 IFITM1 TAGLN GPX3 OAS3 TGFB1 CD58 HDAC4 DDIT3 KRT16 TPSAB1 SMAD3 HILPDA IL12RB2 KRT4 HLA-DQB1 CCL3 FCGR3A STAT1 LEFTY2 ITGAX BMPR2 SQSTM1 EPCAM TSHZ2 CD69 IL2RB FZD1 NANOG KRT15 ATG10 ATG12 MPO ADIRF PTK2 PTGES2 TNFSF13B ATF3 MZB1 HLA-DPA1 FLT1 HLA-DRB1 HIF1A IL27RA TGFBR1 LGALS3BP SELPLG CTSW IL2RG STAT6 CD44 SCG5 TUBB4B CDH11 SERPINA1 GATA3 RELT CRYAB PRSS2 HDAC1 COL9A1 HTT RARB MRC2 SLC2A1 IGF2R CD84 FGF12 PPARG BIRC5 ICOS CD68 ITK FN1 TNFRSF12A KLRB1 TNFRSF9 FGF9 ITGB1 SMARCB1 LGALS9 CRIP1 IL15 NDRG1 FFAR4 PDGFRA HLA-B PDGFD CASP3 HMGB2 TLR5 TGFBR2 RAC1 MMP9 CD3E NPPC ADGRG6 MYL9 RYK CCND1 RAD51 CD37 IGFBP6 SCGB3A1 IGF1R C5AR2 RORA IL32 TNFRSF18 SOX2 ADGRF4 FABP5 FGF7 SAA1 TWIST1 IL20RA HLA-E YBX3 ARF1 IFNGR2 DUSP5 SEC23A BCL2 VEGFA LTBR GPX1 CDKN3 CSHL1 LUM HSP90AA1 COL14A1 CXCL1 RB1 TNFRSF10A OSMR FZD5 INHA TCL1A MGP VHL RGS5 MMP16 ITGB8 ADGRG3 TPSB2 VTN HDAC3 RBPJ IFNL2 KRT17 RPL22 DDR2 SERPINH1 OAS1 RGS1 ANXA1 PPARD IGFBP5 S100P FFAR3 COL6A3 PTGS2 HSD3B2 PDGFC ANXA4 KRAS IFITM3 CD38 CYSTM1 INSR CFLAR RARG S100A9 DNMT1 KLK3 FCGBP TOX RARRES2 TWIST2 KRT6A SAT1 ICAM3 EFNA1 COL27A1 AZGP1 ABL1 CCL8 BTG1 TGFB2 AXL TNFRSF14 TSC22D1 CEACAM1 FGF13 PTGIS IL2RA INHBA LCN2 PSAP CEACAM6 CD52 CLEC4D GDF9 HLA-C NFKBIA CD276 CXCL14 TNFRSF1A ADGRF1 WNT7A RPL34 FGFR1 SYK VCAN EPHB4 LYZ SIGIRR GPNMB LAG3 CCL5 SLC40A1 INS MYC CD48 KRT6C DPP4 GSN WNT5B CD3D TLR8 CLEC14A S100A10 HLA-DQA1 MAF GLUD1 NR3C1 TNFSF14 EZR COL3A1 TNFSF15 COL17A1 VEGFC KRT13 WNT11 LIF PHLDA2 COL4A1 IL2 TP53 STAT5A OLFM4 ITGB6 PLA2R1 SRGN CTNNB1 RARA IL6 REG1A TAP1 KITLG PDGFB COL6A1 CCL2 CDH5 IGF1 PCNA CLEC7A ADGRE5 FGG PTGES COL1A1 CSF3 ITGA2 NFKB1 CXCR2 IFNGR1 FZD4 NRG1 ITGB2 IL11RA CCRL2 CXCL9 MAPK14 CD14 MAML2 CCL15 S100A2 RPL32 ATG5 CAV1 BST1 CSF2RA TNFSF10 GZMB KRT6B CIITA KRT10 CAMP CLOCK MT2A BMP7 TLR4 CXCL16 CALB1 XBP1 IGFBP7 SOD1 BMPR1A COL5A3 ERBB2 COTL1 SPP1 CD74 FCER1G SERPINB5 DUSP6 ADGRA2 JAK1 KIT CALM1 EPHA7 PNOC EIF5A EPHA4 CDKN1A COL18A1 PTK6 PDCD1LG2 IFNAR1 JAK2 LTB NR1H3 KLF2 HCAR2 CD81 UPK3A FASN IFIH1 IL15RA CCL18 SPINK1 AHI1 MZT2A S100A4 DLL1 CCR10 ERBB3 DUSP1 IL17D SREBF1 CD34 PTGES3 KRT19 FFAR2 IL17RE CXCL2 WNT3 TGFB3 ITGA3 FOS BBLN CALM3 ADM2 KRT1 CALD1 CXCL12 CXCR4 EFNA5 KRT18 JUN IL23A LDLR CD59 FAS GZMH ITGAE TYROBP PIGR CYP1B1 HSP90AB1 ZFP36 SERPINA3 FPR1 S100B PDGFA IFI27 CD164 HAVCR2 RPL21 CRP CD209 SPRY4 SOX4 QRFPR S100A8 MIF AGR2 NRIP3 MT1X MST1R FYB1 CLCF1 SEC61G ESR1 EPHB2 PF4 CASP8 NCR1 PECAM1 STAT3 TNFRSF1B BMP1 AREG ARHGDIB WNT2B WNT9A CCL4L2 SNAI2 RGS2 CASR OASL CD79A GPBAR1 CX3CL1 DCN YES1 ADGRF5 TEK IER3 BCL2L1 RPL37 BMP3 S100A6 TNFAIP6 DUSP4 ST6GALNAC3 CLDN4 CD19 LGALS3 SOD2 IL22RA1 COL9A2 B2M SPOCK2 THBS1 WNT7B INHBB CD5L ENG CXCL8 HLA-DPB1 CCL20 MMP2 FZD7 TSLP RAC2 CXCL3 FGF1 WNT5A CUZD1 DNMT3A EPOR TYK2 CLEC2B HDAC5 KRT5 TNFSF4 SPRY2 ADGRL2 MMP1 MET ALCAM CNTFR RUNX3 VEGFB LY6D CCR7 COL12A1 RXRB FES PLAC8 HCST C1QA IRF3 CHI3L1 ACTA2 TPM1 TNFRSF21 CIDEA ETS1 IL6ST PTGS1 MKI67 HLA-DRA KRT8 H2AZ1 IL12A HCK CD274 RSPO2 AKT1 BECN1 CXCL6 AHR GLUL C1QB AZU1 IL17RB RARRES1 LYN ITGB4 NTRK2 TNFRSF11B TUBB PDGFRB NOSIP GNLY CD40LG EPHB3 KRT14 CCL21 ITGA1 G6PD TLR2 EFNB1 GADD45B COL15A1 SLC2A4 CD9 COL6A2 SPARCL1 ACKR3 BMP2 ST6GAL1 CXCL10 CLEC12A SMAD2 ACE2 COL9A3 COL8A1 IL1RAP TNFRSF11A NLRC5 EPHA2 CD63 IL13RA1 EFNA4 JUNB BAX XCL1 CDH1 STMN1 SOX9 POU5F1 IL24 IL10RB COL4A2 CD4 EGFR CSF1 SNAI1 HLA-A MX1 C11orf96 CSK ETV5 STAT5B CD24 EZH2 COL1A2 CD86 MMP14 HSPA1B CMKLR1 ITGA6 FKBP11 BAG3 ITGAV IFNA1 CXCR3 SFN TM4SF1 APOD ANXA2 THBS2 RPS4Y1 IL1A H4C3 TAP2 HSPB1 TLR1 RELA GDF10 APP CALM2 TNFRSF10D GDF15 BST2 CCL28 ICAM1 MMP10 BMP4 KDR EFNB2 PARP1 CCL3L3 KRT23 CLEC4E VSIR CLEC4A CCL26 CCL13 ABL2 TLR3 GAS6 CXCL17 TPM2 GSTP1 KRT80 COL5A2 GPER1 OXGR1 IL6R RAMP2 KLRK1 LGALS1 LAMP2 TIGIT IL3RA JAG1 TXK COL11A1 FYN ITGA5 HBB NLRP1 ACVR1 ITGB5 EMP3 IL17RA

Column: 42003_2025_8799_MOESM4_ESM.xlsx-Fig_3-Unnamed_38
Genes (780): ICAM1 RARA YES1 EPCAM CD2 NCR1 JAK1 HLA-DQB1 IFNGR2 HSD17B2 GCG CCL23 TNFSF15 IL6ST S100A6 BBLN CUZD1 HMGB2 SNAI2 MTOR FYB1 IFI27 ALCAM CRYAB CXCR6 ADIPOQ VCAM1 FLT1 CD74 CXCL1 JAG1 COTL1 WNT7A TWIST1 CASP3 EFNA1 TPSB2 DDR2 COL17A1 ADIRF IFNB1 NFKBIA TOP2A ITGA2 COL27A1 GATA3 CXCR4 FGF12 EZR CLEC1A EIF5A RAC1 IL32 FGF1 OSM BCL2 DCN KRT13 GLUL SELL FN1 ITGA3 PRF1 KRT7 PTGES ERBB3 ITGA5 CSK FGFR1 HIF1A PTHLH HCST SAA1 COL4A2 BMP3 HCAR2 PF4 BMP1 ADGRE2 HLA-E TIGIT COL5A2 PDGFRB CD53 KITLG STAT1 AZU1 TLR8 PNOC C5AR2 NPPC RARRES1 IGF2R TIMP1 COL6A3 CTSW QRFPR SPOCK2 CALB1 OLR1 ITGB1 IRF4 ABL1 CXCL8 IGF2 CCL18 NRXN1 DUSP6 IL1RN PCNA FES APOD WNT5B ITGA6 CLOCK FZD6 MMP1 VEGFC TSLP CCL3L3 LDLR DPP4 LAMP3 G6PD CXCL9 CSHL1 IL15 PDGFA MMP12 CYSTM1 POU5F1 IL17RE FCGR3A LAIR1 TNFRSF11B FZD5 IER3 TAP1 MARCO TNFSF12 RGS1 COL11A1 HSPA1A IL22RA1 S100A10 JCHAIN SOX4 BMP6 IGFBP3 RPL22 CXCL16 LTB RELT MAML2 BMP5 TNFSF14 CLEC2D CD81 ATF3 HLA-C IL10RA CDKN1A VEGFA HILPDA LIF TLR3 CXCR1 CCL8 PSAP TNFRSF4 MZB1 ACVR2A TGFB2 IL34 MAPK14 CD164 CALD1 TYMS EPOR TNF HDAC1 IL23A HSPA1B MT1X BAX HAVCR2 SLPI NOTCH1 PTK6 ST6GALNAC3 EFNB2 CX3CL1 AKT1 CLEC5A ACKR4 COL5A1 MX1 SMAD2 FOXF1 GPX3 ADGRG6 COL3A1 INHA CELSR1 NOD2 CHI3L1 WIF1 APOA1 LMNA IL2 H4C3 ADGRL4 SERPINH1 ITGB5 RYK IL12RB1 IL17RB FGF9 CD40LG NLRP1 WNT9A ETV4 HSPB1 PARP1 COL9A3 ADGRA2 ACTA2 ADGRG1 TACSTD2 PTPRC ATM TYROBP IL2RA B2M ITGB8 PPBP WNT2 CD19 ITGAV ITGAE ANGPT1 FGF7 CDH11 ARTN SOX9 ADGRL2 H2AZ1 GSN DDIT3 ATG12 INHBA TNFRSF10D KRT6C DDR1 CX3CR1 KRT10 GNLY VTN DUSP5 OAS3 IL6 FOS LYZ P2RY12 FZD7 BID FCRLA NR1H2 HDAC3 HCK CCR2 IFNL3 FFAR3 INHBB VIM PTGS1 CXCL14 AREG CCR10 IL13RA1 GZMB KLRB1 CD79A PRSS2 CCR1 PDGFC MIF EPHB4 GPR183 TCL1A CXCL12 SMAD3 MGP CNTFR CCL21 ETS1 PPARA S100A9 HLA-DPB1 P2RX5 CALM3 VSIR HMGN2 KRT86 SEC61G PDCD1LG2 HBB KRAS HSD3B2 GADD45B SAA2 JAK2 CFD ACVR1B ARF1 ICAM2 BST2 CALM2 BAG3 VPREB3 RXRA CASR CTNNB1 NOTCH2 BRCA1 FFAR2 MMP14 TPSAB1 PTGES3 ADGRF3 LEFTY1 TWIST2 CEACAM6 TPM2 FZD4 S100A4 SQSTM1 INSR GDF9 TAGLN FKBP11 TGFB1 WNT2B ITGAM BMP7 PPARG ITGB4 FGF2 MYL9 CD69 MS4A1 ADGRA3 FYN RSPO1 MZT2A S100A2 GPER1 SIGIRR NPPB FGFR3 HLA-DRB1 EPHB3 ANXA2 CDH1 RB1 KRT23 COL18A1 OLFM4 FOXP3 MMP10 RGS2 CD63 IL17B CCL2 PPARD COL14A1 SPARCL1 IFIH1 CD274 TNFSF13B CD83 KRT15 ANXA1 NLRP2 IL10RB SMAD4 BIRC5 OASL ST6GAL1 SLC2A1 RBPJ KLF2 IGFBP5 HDAC11 IL17RA LY75 KRT6B XCL2 MXRA8 NOSIP ITM2A HSP90B1 ACE2 TM4SF1 SRC FGFR2 S100A8 AHR CLEC12A SNAI1 EPHA2 DDC KIT BATF3 TGFBR2 KRT4 ACKR3 CRP MST1R MMP16 CCR7 IL17A KRT18 CELSR2 SOD1 CYP19A1 OAS1 CD8A RPS4Y1 COL5A3 JUN RARB SLC40A1 CFLAR CD276 IL11RA SELPLG AGR2 ITGB6 CD68 CD14 EFNA4 GDF10 CCRL2 IL20 PTGIS ESR1 CAMP TSC22D1 CXCL17 PGF NRXN3 PDGFD HLA-DQA1 SLC2A4 PTGES2 LGALS1 EFNA5 CD48 TNFRSF13B SEC23A IL2RG HCAR3 TNFRSF1A MT2A ACE MAP1LC3B TYK2 ATG5 TIE1 CSF2RB CASP8 THBS1 LUM TXK EZH2 CD40 IL4R XCL1 PDGFB TLR2 HPGDS CD55 STAT5A FZD1 KRT1 HBA1 DHRS2 BST1 NPR3 SYK STMN1 ZFP36 EPHA3 CD38 ANGPTL1 TLR5 RAC2 FAS LEFTY2 ACVR1 SMARCB1 IFITM1 COL15A1 HSP90AA1 RARRES2 GSTP1 NANOG IL1B GDF3 KRT6A MRC2 GDF6 DUSP1 IGFBP6 MET UPK3A ENG RAMP1 IL18 IFNGR1 RPL34 TSHZ2 CCL4 ICAM3 LAMP2 CD209 DMBT1 TNFSF18 TAP2 SERPINB5 CALM1 BGN DNMT1 MAPK13 CD59 LGALS3BP PTGS2 AZGP1 CRIP1 EPHA4 KDR ATG10 VCAN TNFRSF21 OXER1 ELANE KRT14 CCL15 MAF IL12B GDNF MYH11 HDAC5 BCL2L1 IFNAR1 IL16 TNFRSF9 IFITM3 TNFRSF11A IL27RA GPNMB HGF IL1R1 PTTG1 SPINK1 C11orf96 FGF13 TNFRSF19 NOTCH3 ADGRF5 WNT3 IL33 KRT16 NLRP3 CLDN4 CD47 CPA3 IGFBP7 IFIT1 TFEB CD9 C1QB HSP90AB1 EFNB3 AHI1 PTGDR2 UBE2C CD3D IL1A CTSG SOD2 COL6A1 B3GNT7 KRT17 JUNB RAMP2 KLK3 BMPR1A FCGBP COL6A2 XBP1 TOX NRG4 TGFB3 CLU HLA-A AXL FGG FABP5 VHL PLAC8 ADGRF4 TNFRSF10B KRT19 MMP2 MMP7 NFKB1 IL17D VWF CD4 RORA CD28 MECOM PDCD1 IGF1 COL4A1 CDKN3 SFN CCND1 KRT8 EMP3 FPR1 CLEC4A CYP1B1 TNFSF9 CD70 CXCL10 CD44 GPBAR1 IDO1 S100P C1QA CSF3 TUBB EPHA7 FASN BMPR2 SCG5 EGFR RUNX3 MKI67 CSF1R SERPINA1 ADM2 CCL19 G6PC2 CXCR3 FASLG TNFRSF1B LYN THBS2 CD5L FFAR4 COL1A2 CAV1 LGALS3 NDRG1 TLR1 ITGA9 INS GPX1 COL1A1 COL9A2 CIITA LIFR KRT24 CD84 DUSP4 SOX2 DST CLEC7A STAT5B IFNL2 WNT7B HLA-DPA1 CSF2RA PHLDA2 COL8A1 RGCC CXCL3 PTK2 ABL2 CD24 BTG1 IGF1R COL16A1 ETV5 KLRK1 CD33 CCL5 ITGA1 CXCL5 EFNB1 SPP1 DNMT3A RARG TNFSF10 CLCF1 ITGB2 ACVRL1 IL11 ATR IRF3 SAT1 TUBB4B TGFBR1 CD3E RPL32 COL4A5 EPHB2 LY6D IL6R CEACAM1 MPO APP HLA-B SERPINA3 IL1R2 ICOSLG SREBF1 CD80 LCN2 IL12A GAS6 IL7 TBX21 PTGDS ITGAX RIGI NGFR CD58 CSF1 CHEK1 VEGFB CHEK2 MMP3 FCER1G PIGR PLA2R1 ANXA4 FGR COL12A1 GDF15 RPL21 HLA-DRB5 REG1A MSMB OAS2 BMP4 ARHGDIB TPM1 IL1RAP YBX3 CLEC4E HTT WNT10B TNFRSF12A TLR4 GZMA CD86 CXCL2 IL24 CDH5 BMP2 RPL37 ESAM SMO TNFRSF14 TNFAIP6

Column: 42003_2025_8799_MOESM4_ESM.xlsx-Fig_3-Unnamed_43
Genes (817): DDIT3 EFNB1 LMNA DST PDGFC CCRL2 STAT5B FCGR3A IL13RA1 BGN COL4A1 ICOSLG PIGR SELL ELANE NOTCH3 IL17RE BST2 LAMP2 ADGRB2 EPHA7 IL11RA LPAR5 MAPK13 ACKR3 IFNAR1 OASL CXCL3 MKI67 TAP2 HSPA1A AZU1 HLA-C MXRA8 MMP8 CAV1 FGG HLA-DRB5 ESR1 IDO1 CNTFR CLEC5A CLEC2D FKBP11 CHEK2 PPBP ITGAV TLR5 CLCF1 CDH5 INHA ADIPOQ EMP3 MYH11 TPM1 FZD6 EPHA3 NFKBIA LCN2 INHBA HCST ADGRF3 IL12A BMP2 UBE2C MIF LEP COL9A2 RPL22 CLEC12A CSF2RA GZMK SREBF1 RAMP2 SMO TNFSF18 IL20RA CD36 ACVR2A COL12A1 PDCD1LG2 IFITM1 KRT17 CD8A IL1R2 TPSB2 HIF1A ACTG2 GDF15 RPS4Y1 TNFSF4 LUM CSF2 CXCL12 CXCL1 TNFAIP6 HBA1 EPHA2 JAK2 FOXF1 IFITM3 SOD1 FGF12 CTSW TSLP STAT3 NRG4 BCL2 EFNB2 S100A4 IL18 CXCR3 CD34 TGFB2 PTGDR2 IL1RN HLA-DPA1 IFNGR1 HDAC11 HCAR2 KIT TPSAB1 FFAR3 BATF3 COL4A2 HMGN2 CDKN3 JUNB SAA2 DHRS2 BMP4 NLRC5 CCL18 FES ST6GAL1 GDF10 GNLY CXCR5 BST1 TNFSF10 IL17B TNFRSF17 PECAM1 GDF9 LEFTY1 MMP2 FYN ADM2 CMKLR1 CFD HSD17B2 IFNL3 FAS CLOCK PLAC8 FZD1 CD80 NANOG DNMT1 BMPR1A SMAD2 TLR7 TNFSF9 COL9A3 GPX1 IL10RA DNMT3A ARF1 WNT5B PPARG LTBR PTGES2 BRCA1 CEACAM1 THBS1 NOSIP RSPO3 SLPI COL6A1 PGR HSPB1 AR GPBAR1 TWIST2 HLA-B CCL20 CCL23 ITGB8 OLR1 IGF2R RELA GPR183 SOD2 DUSP1 GSN PROKR1 CPA3 HMGB2 NOTCH2 TYK2 HDAC5 MZT2A MMP19 ADGRL1 ATF3 POU5F1 CD58 NR3C1 REG1A COL15A1 RPL37 PCNA CHEK1 PTK2 CSF3 SLC2A4 MMP14 HBB VEGFC B2M CD59 HDAC1 IL24 ERBB2 CCL26 RPL34 RGS5 CD274 IGFBP7 ADGRD1 HSP90AB1 TM4SF1 TACSTD2 DUSP5 IL16 BECN1 IL10RB SMAD4 MMP16 IFI27 GPNMB C1QC CPB1 CD55 TNFRSF1B CD63 AHI1 TNFRSF11B IL1B IFIH1 LY75 TFEB PTTG1 CIITA CYSTM1 KRAS MMP1 ITGB1 TNFRSF10B SPINK1 FGF7 TLR4 IFNGR2 TNFRSF4 TGFBR1 ITGAE ITGB4 CD2 TLR2 STAT5A CEACAM6 COL1A1 C1QB GPX3 OAS1 PDGFB KLRB1 TUBB NKG7 B3GNT7 APOD JAG1 EPOR SCGB3A1 COL3A1 CLEC7A IGFBP5 LGALS1 CD4 FFAR2 NOTCH1 SOSTDC1 KRT24 FFAR4 GDF6 CCL28 WNT10B MMP12 DUSP4 MMP7 ICAM2 LYZ TNFRSF10D FCER1G MAF KRT20 KRT16 RGS2 CD38 RPL21 CASP8 ATG10 MMP3 GPER1 IL33 RGS1 ITGA3 IL33R HILPDA SFN SERPINA1 MX1 MET COL27A1 CX3CL1 TGFB1 KRT4 SYK CLEC4E HLA-DQB1 FZD5 COL5A2 CXCL8 AZGP1 HDAC3 FZD8 STMN1 IRF4 MYL9 CCND1 ARG1 TYMS MMP9 TP53 LTB MAPK14 MMP10 CDH11 CALB1 ARHGDIB RARB GZMH CLEC4A EPCAM CSF3R CD48 CELSR2 CCL3 CD44 PDCD1 ADGRL4 COL16A1 BCL2L1 CD68 IL1R1 ITGA9 HLA-DRB1 PTGS1 C11orf96 TCL1A DDR1 STAT1 TNFSF12 ESAM IL1RAP PTPRCAP STAT4 PSAP ETV5 EGFR KRT8 G6PD IER3 CD163 HDAC4 ICAM1 PDGFD SPRY2 ADIRF ITGAX CD276 ADGRB3 WIF1 CD52 HSP90AA1 CLEC10A IGF1R ADGRF5 RAMP1 S100A10 VPREB3 SEC61G CLDN4 KRT7 ANXA1 HLA-DQA1 TLR3 BAX FCRLA MERTK ADGRE5 ACVRL1 EFNA5 RAC1 DDR2 CCL3L3 COTL1 RARRES1 CXCL2 IL2RA ATM AREG SAA1 TNFRSF10A IL6ST PTK6 CCR10 PRF1 IFNAR2 WNT3 IRF3 PTGDS XCL2 YES1 LAIR1 LGALS9 HCAR3 DCN FGF1 RELT FABP5 CCR7 SOX2 FGF18 CLEC2B GSTP1 TLR8 ACVR1B TOX TTR HAVCR2 RUNX3 COL17A1 KLF2 SRGN NRG1 ITM2A PPARD IL17RB HLA-DPB1 IL7 PDGFRA SLC2A1 PF4 CCL11 MECOM OSMR IFNL2 KRT19 FASN IL10 THBS2 ABL1 PTGS2 PTGES ANGPT1 CD37 SNAI2 CAMP KRT6C CD83 ITGA2 CD70 TGFB3 RSPO2 GAS6 EZH2 LYN CD74 KLK3 TAGLN TSC22D1 PTHLH FPR1 S100A2 NPR3 TNFRSF1A NRIP3 SPRY4 FGFR1 CDKN1A SAT1 CXCL14 ANXA4 ALCAM RNF43 CALD1 CD19 NR1H2 EPHA4 IL1A BMX NLRP1 LMTK1 TIMP1 IL15 FOS CD3E EZR FCGBP DPP4 SEC23A IL12RB2 EPHB6 IL22RA1 CD300A LGALS3 MST1R IL23A ROR1 SPARCL1 ITGA1 CRP KRT1 C1QA FZD7 KRT14 EFNA1 S100P BMP7 DMBT1 FGF13 OLFM4 VTN NDRG1 VEGFD TBX21 ADGRA3 LEFTY2 IL27RA QRFPR KRT80 FZD3 ETS1 YBX3 CDH1 EPHB3 TNFRSF14 WNT7B TWIST1 PPARA COL6A3 MGP IFNG RARRES2 FLT1 CALM2 AQP3 S100A6 CCL4L2 CTNNB1 CXCL10 FZD4 C5AR2 CYP1B1 UPK3A FLT3LG HLA-E ACE2 RB1 ITGAM NLRC4 ATG5 COL11A1 INHBB ADGRG1 ITGB2 ZFP36 COL18A1 IL17RA JUN VCAM1 FN1 NLRP3 KRT5 CD27 HLA-A ITGB5 IL3RA TSHZ2 RPL32 ATG12 CD209 IL2 HSP90B1 SST WNT7A LIF BTK CD3G TIE1 IGFBP6 BTG1 CLU EIF5A TNFSF13B TNFRSF19 CLEC14A ADGRA2 TNFRSF11A COL1A2 CD84 IGFBP3 ICAM3 CASP3 RXRA CD79A COL8A1 IL34 MYC SPOCK2 CD24 MT1X CCL2 PDGFA CXCL5 INSR COL5A3 SLC40A1 ACVR1 SOX9 IL2RB FGFR2 BMP5 CCR2 CRIP1 EGF SERPINA3 TNFRSF12A CCR1 TPM2 BMP3 CTSG NR1H3 BMPR2 ITGA5 NRXN1 SOX4 RIGI ITGB6 TAP1 APP PDGFRB CD86 CXCR4 SNAI1 IL12B XBP1 PARP1 SPP1 ANXA2 COL6A2 APOA1 RBPJ TIGIT OAS2 NLRP2 CCL4 TNFSF15 HTT HLA-DRA WNT2 CD9 IL17D NGFR VSIR CLEC4D MAP1LC3B HGF CASR KRT13 IL4R SRC CCL5 KRT18 ETV4 COL5A1 NRXN3 IL6R MRC2 MRC1 AGR2 CD28 IFIT1 AXL ADGRF4 ERBB3 PLA2R1 FYB1 TLR1 CCL21 ARTN S100A8 H2AZ1 CALM3 ENTPD1 IL15RA TOP2A CCL13 COL14A1 CD164 BMP1 TXK PSCA ACKR4 PRSS2 CXCL6 NPPC GLUD1 TNFRSF21 TNFSF14 IL18R1 MSMB GZMB EPHB4 LY6D MAML2 TGFBR2 ACTA2 ADGRE2 MPO TEK KRT23 SCG5 DLL1 CXCL16 RGCC RARA IFNA1 VCAN BAG3 KRT10 TNFRSF13B CSF1 SERPINH1 CRYAB KRT6A IAPP RAMP3 CSK CST7 BID HSD3B2 TYROBP GADD45B IL11 IFNB1 NCR1 COL9A1 FOXP3 NOD2 AHR SELENOP IGF1 KRT86 SMAD3 KLRK1 RORA EFNA4 CUZD1 ICOS KRT6B ITGAL WNT5A IL12RB1 SMARCB1 CALM1 VIM AKT1 KITLG CXCL17 SIGIRR RARG IL20 CSF2RB IL32 RXRB CD14 IGF2 S100A9 PTGIS LDLR OAS3 KRT15 ST6GALNAC3 GLUL H4C3 CD47 SQSTM1 BMP6 SELPLG PGF BBLN CD69 ADGRF1 VEGFA CD53

Column: 42003_2025_8799_MOESM4_ESM.xlsx-Fig_3-Unnamed_48
Genes (826): BCL2L1 CD38 TLR8 MMP12 KRT16 HSPA1A SRC CALM3 ARTN SQSTM1 AQP3 SOSTDC1 ADGRB2 RB1 TPSB2 GAS6 VSIR CALM2 TWIST1 SAA1 MMP16 SCGB3A1 TAP2 DPP4 PDGFRA NRXN3 FKBP11 VEGFD ADGRF4 SPINK1 CSF2RA EGF CCL18 KLK3 NOTCH1 NLRP2 WNT11 PTGES MRC1 SEC61G IL20 CD79A FZD4 MT1X CNTFR IL6R IL17B PDGFB CELSR1 ETS1 THBS2 FOS MIF KRAS PHLDA2 BAG3 MYL9 TACSTD2 PRF1 NDRG1 MECOM JAK2 ITGA9 COL21A1 CLEC5A WNT5B VCAN CCND1 KRT19 YES1 PPARA ITK FASN WIF1 FES COL6A2 CD86 COL4A5 CXCL14 COL5A2 HLA-E ITGA6 ADGRG3 IL2RA NPR3 SPARCL1 PTGES2 MMP8 RGS5 TNFSF9 UCP1 KRT80 RAC1 IGFBP6 CXCL8 MET BMP2 TNFRSF1B TLR5 S100A9 ABL1 BMP4 EFNA1 CD27 RGS2 IL12A PTK6 CCL28 LPAR5 HCAR2 CD70 CRP AKT1 TNFRSF10B CUZD1 MPO GNLY CALB1 TNFRSF11A WNT2B EMP3 TOP2A IFNAR1 VEGFB KLRK1 ADGRG5 FABP5 CCL19 VCAM1 MTOR PIGR IAPP ATG12 IL33 PCNA KRT18 HLA-DPB1 SPRY2 FFAR3 KRT7 HLA-DQA1 MRC2 OSMR CD19 MMP2 IL1RN GSN BMPR2 KRT1 TLR3 IFNB1 TNFRSF10A CCL2 HAVCR2 TSC22D1 DUSP6 ARHGDIB FGFR3 WNT5A TEK CD68 CX3CR1 IL12B IFI27 IL32 LGALS9 IFNL3 ACTG2 DCN EGFR LY6D CD37 EPHB3 FCRLA MT2A BTG1 COL15A1 CD300A CDKN1A CD274 ITGA3 IL22RA1 HSP90AA1 BCL2 TNFRSF1A THBS1 FN1 BECN1 HDAC4 FCGR3A PNOC MKI67 MZT2A IL13RA1 SMAD4 ITGAV TNFSF18 IFNL2 TIMP1 KRT6B TNFRSF11B CTLA4 CD44 IL18R1 PTGDR2 IL3RA YBX3 PPARD DHRS2 ESR1 STAT3 LAG3 FCER1G IER3 GLUD1 FGR POU5F1 CALM1 RSPO1 RUNX3 MMP14 CXCL9 BGN PARP1 KRT5 RIGI RGCC MARCO IFNGR2 SLC2A1 EPOR CLEC7A GZMB RARRES2 TNF CFLAR CD34 TAP1 ICOS IFNGR1 ACVR1 BMX GDF3 CD209 MX1 CRIP1 RPS4Y1 CFD CRYAB LMTK1 RXRB TNFSF10 CLEC1A KRT14 RARA IL17D MAF CASP8 PDGFC BMP7 CAMP IL27RA TNFRSF21 VEGFA CLU TYROBP IL33R COL5A1 FGF1 S100A6 EZH2 TNFRSF9 SOX2 BMPR1A COL9A3 HLA-DQB1 KRT6A HDAC11 CXCR5 EOMES ADGRF3 IL20RA SELPLG CCR7 IFIT1 RARB LGALS3 ADGRE2 TSHZ2 ADIRF LIF CLDN4 CTSW GPX1 NTRK2 LUM AR FLT3LG ICAM1 CD5L CD81 FZD7 ARF1 MS4A1 KRT23 PLA2R1 JUN ABL2 LY75 KRT17 IRF3 FLT1 MAP1LC3B EPHB4 ADIPOQ IL10RA SOX9 INSR INHBB GATA3 GCG IL36G CD4 TNFRSF14 HLA-DRB1 HDAC1 RAMP2 LAMP3 GADD45B FGF18 IL11RA CCL26 PSAP DDR1 ITGB5 REG1A IL17A WNT10B DUSP2 IL7 NOTCH2 ETV5 IL10 EFNA4 TPSAB1 CD59 S100A2 TNFSF4 LEFTY2 ADORA2A MMP7 CD36 LGALS1 BMP5 ACE RAC2 HDAC5 RPL37 NPR1 PTHLH CASR PTGES3 ELANE CXCR4 NKG7 NFKBIA ITGA1 CLEC2D BST2 CHEK1 EPHA2 INS UPK3A TNFRSF12A OAS3 EPHB2 KRT4 GZMK TYK2 RXRA LAIR1 DDR2 ADGRF5 CLEC14A GDF9 IFITM1 SFN IL10RB CDH5 FGF7 CD74 C1QC NFKB1 LCN2 SAA2 TLR1 SRGN TGFB1 MMP10 CCL20 GLUL CLEC4A APP TIE1 HSP90AB1 RPL22 STAT5B CD63 AXL PSCA SMAD2 MGP RAMP1 TNFSF15 EZR IL24 FGG TNFSF14 ACKR4 KRT8 COL18A1 CD58 CELSR2 LEP IL12RB2 AGR2 MMP1 EFNB1 DUSP5 TLR4 RGS1 BRCA1 PROKR1 DMBT1 IL23A CD24 BEST1 SERPINA1 NPPC GPER1 FOXP3 INHA PTPRCAP CCL11 CSF3 XCL1 ACTA2 HLA-C IGFBP5 C1QA FGF12 HSP90B1 AHR BAX VWF CSHL1 JAK1 FGFR2 XCL2 PDGFD S100A8 TBX21 VEGFC IL6ST HLA-B RORA ITGA5 CD163 RPL32 CIDEA CCL5 FGF2 TNFSF13B GPNMB MYC ANXA2 NRIP3 FYN DLL1 ZFP36 SERPINH1 CSF2RB C11orf96 DNMT3A IL17RE TNFRSF13B CCR2 COL6A1 ADGRG1 ITGB1 SREBF1 OXGR1 S100A10 CXCL12 CXCL3 CIITA CXCL2 G6PD IGFBP7 RELT OASL ATR ERBB3 IL18 JAG1 HMGN2 RYK ADGRG6 ST6GALNAC3 ST6GAL1 B2M WNT3 ATG5 RBPJ SEC23A PRSS2 EFNA5 LTB KRT13 PDCD1 PPBP WNT2 CXCR6 FPR1 CDKN3 TPM1 KRT86 CD55 FOXF1 STAT6 TYMS BID CDH1 SELENOP LGALS3BP TFEB TGFBR1 CCL13 GSTP1 MSMB KDR JUNB KITLG FAS KIT TNFAIP6 CHEK2 CCL4 MAML2 KRT10 NPR2 SERPINB5 GZMA PTGS1 COL3A1 NLRP1 WNT9A SLC40A1 PTK2 CTSG CD48 ATM GDF6 IGF2 HILPDA TGFBR2 TNFRSF18 AZU1 COL17A1 CD276 FZD1 CALD1 DNMT1 IL16 IFNAR2 MXRA8 ITGB8 TNFSF12 PTTG1 CLEC12A MMP9 EPHA7 CCL3 HLA-DRB5 CD83 STAT1 TLR2 CDH11 ITGB2 BST1 COL12A1 IGF1 ADGRL4 CD3E ERBB2 SNAI2 NLRC5 ADGRA2 FCGBP EPHA4 RPL34 CCL3L3 CEACAM1 SPP1 SOD1 IL17RA TWIST2 MAPK13 NGFR COL16A1 ANGPT1 IFIH1 CLEC4E TPM2 FZD5 RNF43 PPARG CLEC10A SIGIRR HLA-DRA DDIT3 OXER1 COL11A1 CD47 CTNNB1 H2AZ1 LAMP2 IGF2R VPREB3 SUCNR1 AZGP1 PTPRC CSK IL17RB HDAC3 CXCL17 ETV4 KRT24 IL15RA CPA3 TGFB3 ALCAM VHL SYK ADM2 ANXA1 BTK SMO ADGRB3 ACVRL1 DDC CXCR3 SMARCB1 OAS2 VIM TNFRSF4 IGF1R ICAM2 HLA-DPA1 ITM2A TAGLN COL6A3 DST KRT15 TIGIT ACVR2A ADGRF1 NR3C1 TNFRSF19 HMGB2 CASP3 NCR1 IL1RAP IL1R2 OLFM4 ITGAX HGF ANXA4 LEFTY1 CD3D HCAR3 LMNA PLAC8 CYP1B1 C5AR2 SMAD3 PDGFRB LYN TCL1A CYSTM1 LTBR DUSP1 COL8A1 IL1B ENG XBP1 FGFR1 COL9A2 GDF15 HBB BMP1 ADGRL1 IL34 TUBB4B COL4A1 DUSP4 COL5A3 TM4SF1 MERTK VTN SAT1 HPGDS LDLR IL11 CD33 CD80 NANOG IL1A H4C3 WNT7A QRFPR KRT20 S100P ATF3 SPRY4 COL14A1 ICOSLG IL12RB1 FFAR4 ITGAM KRT6C ENTPD1 ITGAE S100A4 RARG NRXN1 MST1R SERPINA3 CXCL6 ATG10 CSF2 NR1H3 RPL21 CXCL16 TUBB SLPI FFAR2 HSPB1 HSPA1B IFNA1 ITGA2 NOD2 COL1A2 STAT4 JCHAIN AREG EPCAM IDO1 MMP3 IRF4 CD8A NR1H2 ACE2 INHBA ACVR1B STMN1 SLC2A4 CSF1 HIF1A CEACAM6 IL2RG ARG1 SOX4 EIF5A KLF2 GC PGF GPR183 CLOCK GPBAR1 COL4A2 TOX CD84 S100B PDGFA IL6 BBLN SOD2 COL1A1 CX3CL1 HBA1 FGF13 HLA-A P2RX5 HSD3B2 CAV1 MAPK14 IFITM3 FYB1 C1QB ANGPTL1 ITGB6 ICAM3 MYH11 NRG4 NOTCH3 CD9 APOA1 CXCL1 TP53 RARRES1 UBE2C CCR1 COTL1 HTT NOSIP SELL LYZ ADGRE5 SPOCK2 CD164 IL15 BMP3 IL4R IGFBP3 MS4A4A

Column: 42003_2025_8799_MOESM4_ESM.xlsx-Fig_3-Unnamed_53
Genes (765): CD27 SPRY2 PLAC8 SCG5 SMAD4 HDAC11 CLEC4D HCAR2 TOX PDCD1LG2 IL12RB1 COL12A1 ADIRF DDC CD44 GDF6 C11orf96 RELA SLC40A1 LY75 LYZ KRT24 ALCAM ATR OASL CUZD1 GZMB RYK RARRES1 SOD2 ITGAV BMPR1A ATG12 IL15 RGS2 ADIPOQ TPSAB1 MMP19 CXCL12 WNT5A TIE1 YES1 CTNNB1 RARB VCAM1 MIF EFNB2 BMP7 TAGLN IL27RA IL1RN YBX3 FGF12 MAPK14 INHA RAC2 ACVRL1 FFAR3 DUSP5 NPPC ANXA1 IL1R2 CD69 FLT3LG RAC1 FGF18 TFEB COL4A2 GAS6 C1QA CXCR5 COL3A1 CXCR2 CDKN3 ELANE MMP12 CRYAB FGG ABL1 TSC22D1 LCN2 TWIST2 UCP1 SQSTM1 NLRC5 AREG EPHA2 COL4A1 MERTK MMP16 WIF1 CSF1 XCL2 TGFBR2 UBE2C LEFTY2 H2AZ1 TNFRSF17 KRT15 ST6GAL1 TPM1 CD37 XCL1 IL1B COL5A3 ATG10 SOX4 CD3D TNFSF18 ETV4 NPR1 TAP1 ITGB8 OAS1 CCL5 ESR1 BCL2 IL1A GZMK CD300A ERBB3 ETV5 SRGN IL1RAP LGALS3BP ARF1 ICAM3 FZD8 MET STAT3 LTBR COL11A1 CXCL2 CALM3 HIF1A ITGA3 TNFRSF1A OAS2 KRT80 HLA-DQA1 SEC23A CASR ANGPTL1 IGF2R OSMR ADGRG3 KRT6B IL12RB2 SPINK1 LAMP2 IRF3 PTK6 CEACAM6 JAK1 CXCL6 MYH11 IL20RA SLC2A1 LY6D CD8A STMN1 MMP14 JAG1 OLFM4 ITGAX DDR2 CD5L KRT19 CRIP1 PDGFRB CCL26 THBS1 BRCA1 CXCL16 FCER1G DNMT1 LGALS1 IL17RA SRC S100A8 CSHL1 COL6A3 CELSR2 IL10RB ICAM1 ITGB1 CDH5 MGP TIMP1 WNT7A SPP1 SPRY4 PTGES2 SMAD3 NR3C1 POU5F1 PTGDR2 KRT7 CCR10 CD164 CD68 SPOCK2 SERPINH1 IL1R1 TNFSF8 KIT TNFRSF19 C5AR2 ITGA1 MYL9 ENG KLRB1 TNFSF4 KRT6A CCRL2 CXCL9 IL2 TNFSF13B FAS TP53 VEGFA S100B RARRES2 PPARA STAT5A KRT8 PTGIS COL16A1 HDAC3 CDH11 FGF1 HCAR3 TLR3 XBP1 GLUD1 TNFSF15 CCL13 MX1 PPARD H4C3 COL18A1 IGF2 FGR ABL2 COL27A1 ANXA4 BST2 GADD45B FABP5 TNFRSF14 CAV1 CD2 ADGRL4 RNF43 TWIST1 CASP3 FASLG COL6A2 CCR1 CXCL17 IL6 APOD ACVR2A COL1A1 IL2RG AZU1 HAVCR2 PDGFRA CCL3 ROR1 S100A2 CCL28 OAS3 NOTCH1 PCNA LYN CRP QRFPR TNFSF9 B2M IL32 NANOG KRT1 IFNB1 MMP2 TLR7 GZMA PTGDS PGF LTB ANGPT4 NLRP1 ADGRF4 AXL AKT1 IL17RB TYK2 PTGS2 IL11 TNFSF14 IFNA1 CTSW TIGIT HTT WNT10B IGFBP6 COL5A2 CIDEA CCL23 CXCL3 PRSS2 EPHA7 BID EFNA1 CSF2 ARTN ACVR1B TOP2A IFNGR1 CCND1 BMP1 SAA1 COL9A2 SFN WNT5B EIF5A S100P CALM2 EFNA4 CD163 CCL19 HSPA1B IL23A HDAC4 CCL3L3 FYN VIM ADGRL1 ADGRL2 CCL21 RXRA CCL15 MXRA8 HSD3B2 IL4R MZB1 WNT9A KRT6C JAK2 ADGRG5 NLRP3 TPM2 HBB LGALS9 LGALS3 KRT86 CD4 TACSTD2 CD3G AZGP1 IL18 FN1 BAX IFNAR1 DMBT1 EPHB3 SNAI1 CCL20 IFITM1 CD274 IL6ST HLA-A EGFR NR1H3 PDGFC BMP3 PPARG SOD1 TPSB2 IL7 SLC2A4 FKBP11 HSP90AB1 SAT1 ARHGDIB TUBB4B ENTPD1 HSP90AA1 RORA CD19 DNTT BIRC5 CD79A VEGFD B3GNT7 DLL1 FASN CLEC2D GLUL RBPJ ACKR3 DHRS2 SOSTDC1 RPL32 NPPB KRT10 MECOM RB1 FZD1 HCST HSP90B1 CXCL1 CD40 BMP5 DDIT3 KLRK1 ETS1 TLR8 KRT23 PHLDA2 TNFRSF10A CIITA FZD4 MYC SEC61G ACTA2 CD86 HLA-DQB1 MMP9 ICOSLG PTGES TAP2 TLR2 ERBB2 NOSIP G6PD EMP3 CD52 CD209 IFNAR2 CCR2 UPK3A MRC1 TYROBP COL15A1 KRT17 KRT16 HSPA1A BECN1 MT1X IL17RE KLK3 C1QB SOX9 IL11RA PF4 HDAC1 CD276 IGFBP3 VPREB3 RPL22 CD70 PSCA HLA-DRB5 GPX3 S100A4 SYK GNLY ADGRF1 S100A10 IL17D SMO CLEC4A INHBA CALD1 CHI3L1 RGCC IL34 RGS5 CXCL8 NFKBIA IFNL3 TNFRSF13B KDR CSF3R BMPR2 TNFRSF18 CD74 NRXN3 CD8B LPAR5 ITGA5 REG1A CD63 S100A9 ATG5 CLEC7A TGFB1 HLA-DPA1 COL14A1 IL10 CLEC14A S100A6 CASP8 ITGA2 CD83 ACTG2 IER3 TNFRSF12A PTGES3 COL17A1 RAMP1 COL8A1 NR1H2 LMTK1 VTN AHI1 FCGBP TUBB HPGDS CLDN4 MRC2 ITGB6 NPR3 BBLN LUM TNFRSF9 MKI67 RARG CTSG IL6R COTL1 MMP10 VEGFC TNFRSF10D IGFBP7 INSR AGR2 ATM WNT2 PSAP CD33 CELSR1 CSK TYMS CMKLR1 CLEC2B TGFBR1 PARP1 CD34 DUSP6 IL2RB C1QC ADGRB3 MT2A ATF3 TNFAIP6 HLA-E SOX2 CD47 LDLR FZD3 ESAM RELT EFNA5 EPHB4 TGFB3 CXCL14 VSIR ADM2 EPHB2 CALB1 HLA-DRA IL12A FCRLA APOA1 BAG3 NOTCH2 TNFRSF21 IL22RA1 CCL18 IL15RA CX3CR1 SNAI2 FGF2 CD59 IL17B MAPK13 GPBAR1 ADGRG6 BTK RPL21 IFNL2 SLPI ADORA2A CLU RIGI NTRK2 TNFSF12 CYSTM1 RXRB DUSP2 CD55 TM4SF1 RGS1 PNOC CX3CL1 EPOR NLRC4 FCGR3A KRT4 HMGB2 ANXA2 TGFB2 KRT13 ACE KITLG TNFSF10 TCL1A GPNMB NDRG1 BMP4 MAF MST1R IGFBP5 CD28 DPP4 NFKB1 TLR4 CSF2RB THBS2 STAT6 CD24 VCAN MAML2 ST6GALNAC3 SERPINA1 HSPB1 ADGRF5 CSF2RA ADGRE5 ITGB4 CCL11 RPL37 EZR BST1 CD81 STAT1 IL12B COL6A1 STAT5B FYB1 PTK2 CPA3 CD14 ADGRF3 CD48 COL5A1 ITGA6 IFI27 KRAS CDH1 CHEK2 IGF1R FOS AQP3 IRF4 IFNGR2 JUN ACKR4 ITM2A ADGRA2 CSF3 SMARCB1 IL3RA GSN BCL2L1 TSHZ2 MMP8 JUNB CLOCK MTOR HSD17B2 GSTP1 BGN SELPLG TLR5 DST PPBP BTG1 PLA2R1 HILPDA PROKR1 CD9 RUNX3 TNFRSF10B OXER1 IL20 CLEC4E RPL34 BMP6 SAA2 RARA PIGR GPR183 LEFTY1 PDGFA IL16 APP CD53 EPHA3 FOXF1 INS DUSP4 DDR1 IL13RA1 KRT14 VHL IFITM3 GPX1 CFLAR IFIH1 DCN CXCL10 LAG3 FGFR1 LIF FLT1 KRT20 CNTFR COL1A2 VEGFB CCR7 HLA-B EPCAM HLA-DRB1 MZT2A TNFRSF11B MMP7 ITGB2 HLA-DPB1 KRT18 IL18R1 TLR1 CENPF EZH2 TNFRSF1B FZD5 KLF2 FGF9 HLA-C CCL2 NGFR CALM1 DUSP1 INHBB IL33 CD84 SERPINA3 CD3E SPARCL1 CFD CCL4L2 GDF15 PTPRC
